Paper: PMC9729304 (part 7 of 25)
Gene lists read by software from the paper's tables and supplementary files (Rummagene). Names were converted to human gene symbols, whatever the organism studied; row order is not kept.

Column: 41467_2022_35043_MOESM8_ESM.xlsx-SD_Control_cluster2-gene
Caption: cell expressing G2/M cell cycle phase markers (G2/Mhigh) or progenitor-like cells expressing alveolar markers (Elf**5**)  Supplementary Dataset 5
Genes (2022): AADAT, AAMP, AASDHPPT, ABCA1, ABCB10, ABCF1, ABHD14B, ABHD17B, ABHD2, ABRACL, ACAA2, ACACB, ACER2, ACLY, ACP3, ACP5, ACRBP, ACSL1, ACSL3, ACSM3, ACTA2, ACTG1, ACTG2, ACTN1, ACTN4, ACTR3, ACVR1, ADAM10, ADAMTS1, ADAMTS3, ADAMTS4, ADAMTS9, ADD1, ADD3, ADGRA3, ADGRG1, ADGRL2, ADI1, ADPGK, AEBP1, AGA, AGFG1, AGPS, AGRN, AHCTF1, AHDC1, AHNAK, AHR, AHSA1, AIG1, AIMP1, AK3, AKAP11, AKR7A2, AKT3, ALAD, ALCAM, ALDH2, ALDH7A1, ALDH9A1, ALDOC, ALPL, AMD1, AMDHD2, AMPD3, ANAPC13, ANAPC5, ANGPTL4, ANK3, ANKRD11, ANKRD13C, ANKRD22, ANKRD50, ANPEP, ANXA1, ANXA11, ANXA2, ANXA4, ANXA5, ANXA6, ANXA8, AP1S1, AP2S1, AP3S2, APEX1, APH1B, API5, APOE, APP, AQP5, AREG, ARF3, ARF4, ARF6, ARFGEF3, ARFIP2, ARG1, ARGLU1, ARHGAP17, ARHGAP21, ARHGAP28, ARHGAP35, ARHGAP42, ARHGAP5, ARHGAP8, ARHGEF25, ARHGEF6, ARL4A, ARL5B, ARPC1A, ARPC5, ARPC5L, ARRB2, ARRDC4, ASAH1, ASAP1, ATAD1, ATAD2, ATF3, ATF4, ATF6, ATG3, ATP1A2, ATP2B1, ATP2B4, ATP5MC2, ATP5MF, ATP5PF, ATP6V1B1, ATP6V1B2, ATP6V1F, ATP6V1G1, ATP8B1, ATRN, ATXN10, AVPI1, AXL, AZIN1, B2M, B3GALNT1, B3GAT3, BACE2, BAIAP2L1, BASP1, BATF, BAX, BAZ1A, BAZ1B, BAZ2B, BBX, BCCIP, BCHE, BCKDHA, BCKDHB, BCKDK, BCL2L11, BCL3, BCO2, BECN1, BGN, BHLHE40, BICD1, BIRC2, BIRC3, BLOC1S1, BLOC1S6, BLTP3B, BLVRB, BMPR1B, BNIP3L, BOC, BOK, BOLA1, BOLA3, BRD1, BRD8, BRK1, BSG, BSPRY, BST2, BTC, BTG2, BTN1A1, BTRC, BZW2, C1QBP, C1R, C4B, CABCOCO1, CABLES1, CACNA2D1, CACYBP, CADPS2, CALD1, CALM1, CALM3, CALML3, CALU, CAMK4, CAMTA1, CAPG, CAPN2, CAPN8, CARHSP1, CASK, CASP3, CASP7, CAST, CAV1, CAVIN1, CAVIN3, CBFB, CBLC, CBX3, CCDC107, CCDC125, CCDC141, CCDC47, CCDC50, CCDC88A, CCDC91, CCN1, CCN2, CCND1, CCNG1, CCNI, CCNL1, CCPG1, CCS, CCSER1, CCT2, CCT3, CCT7, CCT8, CD14, CD164L2, CD200, CD24, CD274, CD302, CD47, CD59, CD81, CD99, CDC37, CDC42EP3, CDC50B, CDCP1, CDH1, CDK13, CDK14, CDK17, CDK2AP1, CDK2AP2, CDK5RAP3, CDKN1A, CDO1, CDR2, CDV3, CEBPB, CEBPD, CECR2, CELSR2, CEMIP2, CENPL, CENPV, CEP126, CEP85L, CETN2, CFAP20, CFAP298, CFDP1, CFH, CFI, CGGBP1, CGNL1, CHAC1, CHD1, CHD3, CHD7, CHI3L1, CHIC2, CHKA, CHL1, CHMP2A, CHMP3, CHMP4C, CHMP5, CIAO2A, CIB1, CIRSR, CISD1, CISD3, CITED1, CITED2, CKB, CKS1B, CKS2, CLCA1, CLCN3, CLDN7, CLDN8, CLDND1, CLIC4, CLINT1, CLK2, CLMN, CLOCK, CLPP, CLPTM1L, CLSTN1, CLTA, CLU, CMC1, CMTM6, CMTM8, CMTR1, CNKSR1, CNN1, CNN3, CNP, CNPY2, COA3, COBL, COBLL1, COG4, COL12A1, COL14A1, COL16A1, COL17A1, COL18A1, COL2A1, COL4A1, COL4A2, COL4A5, COL5A2, COL7A1, COL9A2, COL9A3, COMMD1, COMMD7, COMT, COPB1, COPE, COPS4, COPS5, COPS6, COPS7A, COPS9, COPZ1, COQ10B, COX16, COX17, COX7C, COXFA4, CP, CPD, CPM, CPNE8, CPQ, CPT1A, CRABP2, CRB3, CREB3L4, CREB5, CREBBP, CRELD1, CREM, CRIP2, CRISPLD2, CRLS1, CROT, CRYAB, CSN1S1, CSN3, CSNK1G2, CSRNP1, CSRP1, CSRP2, CST3, CST6, CSTB, CTBP2, CTDP1, CTIF, CTNNAL1, CTNNBL1, CTPS1, CTSB, CTSC, CTSD, CTSE, CTSL, CTSZ, CTTNBP2NL, CUL3, CUTA, CX3CL1, CXADR, CXCL1, CXCL12, CXCL14, CXCL16, CXCL2, CXCL3, CYB561, CYB561D2, CYB5A, CYB5B, CYB5R3, CYC1, CYP51A1, CYRIA, DAAM1, DAB2, DACT2, DAD1, DAG1, DAP3, DAPK1, DAPK3, DBNL, DCLK1, DCTN3, DDAH2, DDHD1, DDIT4, DDOST, DDT, DDX39A, DDX39B, DDX46, DDX5, DEK, DENND2C, DEPTOR, DERA, DESI2, DEXI, DGAT2, DGKI, DGKZ, DHPS, DHRS4, DHRS7, DHX29, DIP2C, DKK3, DLAT, DLK2, DLL1, DMD, DMXL2, DNAJA1, DNAJB1, DNAJB11, DNAJB4, DNAJC1, DNAJC9, DNASE2, DNMBP, DNPEP, DNPH1, DOCK3, DOCK5, DOCK7, DOCK8, DOT1L, DPCD, DPEP1, DPH1, DPM2, DPP7, DPY30, DPYD, DPYSL3, DSC2, DSC3, DSP, DST, DTX3L, DTYMK, DUOX1, DUOXA1, DUSP10, DUSP14, DUSP4, DUSP5, DUSP6, DUSP7, DUSP8, DYNLL1, DYNLRB1, DYNLRB2, DYNLT3, DYRK1A, DZIP1, EBPL, ECHDC1, ECI1, EEF1G, EFHD2, EFNB2, EFR3A, EGFL8, EGFR, EGR1, EGR2, EHBP1, EHD1, EHF, EHMT2, EIF1, EIF2AK3, EIF2AK4, EIF2B3, EIF3D, EIF4A2, EIF4E, EIF4G2, EIF5A, ELF1, ELF3, ELF5, ELL, ELMO3, EML2, EML4, EMP1, EMP2, ENAH, ENC1, ENDOU, ENG, ENO1, ENPP3, ENPP5, ENSA, EPAS1, EPB41L2, EPB41L3, EPDR1, EPHA2, EPHB1, EPM2AIP1, EPRS1, EPS15, EPSTI1, ERAP1, ERBB4, ERBIN, ERG28, ERGIC2, ERGIC3, ERH, ERLEC1, ERO1A, ERP44, ERRFI1, ESCO1, ESD, ESR1, ESRP1, ESRP2, ETFA, ETFB, ETS1, ETS2, ETV4, ETV5, EVA1B, EVA1C, EVL, EVPL, EXOSC5, EXT1, EZR, F3, FABP5, FADS1, FAF1, FAM107B, FAM110A, FAM184A, FAM20C, FAM241B, FAM3C, FAR1, FARSA, FAT1, FBLIM1, FBLN2, FBP2, FBXL22, FBXO11, FBXO22, FBXO30, FBXO32, FBXO6, FBXW7, FDFT1, FDPS, FDX2, FERMT1, FERMT2, FGD6, FGF1, FGFR1, FGFR1OP2, FGFR2, FGFRL1, FGG, FHDC1, FHOD3, FJX1, FKBP10, FKBP3, FKBP4, FKBP8, FKBP9, FLNA, FLT1, FMOD, FNBP1L, FNDC1, FOS, FOSB, FOSL1, FOXC1, FOXN3, FOXO1, FRG1, FRK, FRMD4B, FRMD6, FRMD8, FST, FSTL1, FTH1, FUBP1, FUCA1, FUCA2, FURIN, FUT1, FXYD3, FYN, FYRD1, GABARAP, GABARAPL1, GABBR1, GADD45A, GADD45G, GADD45GIP1, GALNT18, GALNT2, GALNT7, GAPDH, GAS1, GAS6, GATA3, GATD3, GCC2, GCDH, GCNT3, GCSH, GDA, GDE1, GDF15, GDPD5, GFRA3, GFUS, GGCX, GGH, GGNBP2, GHR, GJA1, GJB2, GK, GLG1, GLMP, GLO1, GLOD4, GLRX2, GLS, GLS2, GLUL, GLYR1, GMNN, GNB2, GNE, GNG10, GNG13, GNL3, GNPNAT1, GOLGB1, GOLIM4, GOLM2, GOT2, GP2, GPATCH4, GPATCH8, GPC1, GPC4, GPM6B, GPR108, GPR37, GPSM2, GPSM3, GPX1, GPX4, GPX8, GRB14, GRB2, GRN, GRPEL2, GSN, GSTA4, GSTO1, GSTP1, GSTT2, GSTZ1, GTF2F2, GTF3C1, GUK1, H1-2, H1-4, H2AZ2, H3-3A, H3-3B, H3-5, H4C2, HACD3, HADH, HADHA, HAGH, HAS2, HBEGF, HBS1L, HDAC1, HDGFL3, HEBP2, HECTD1, HEPACAM2, HES1, HID1, HIF1A, HIGD2A, HINT1, HINT2, HIP1, HIVEP2, HIVEP3, HK1, HK2, HMG20B, HMGCR, HMGCS1, HMGN3, HMOX1, HOMER2, HOPX, HPF1, HPN, HR, HS6ST1, HSD11B1, HSD17B12, HSDL2, HSP90AA1, HSP90AB1, HSP90B1, HSPA13, HSPA1B, HSPA4L, HSPA8, HSPB1, HSPB8, HSPD1, HSPE1, HSPH1, HTATIP2, HTRA1, HUNK, HYOU1, IAH1, ICA1, ID2, ID3, ID4, IDH2, IDI1, IER5, IFI30, IFITM1, IFITM2, IFITM3, IFNGR1, IFRD1, IGF1R, IGF2BP2, IGF2R, IGFBP2, IGFBP4, IGFBP5, IGFBP7, IGSF3, IL17B, IL18, IL33, IL4R, IL6R, ILK, IMP3, ING4, INPP5F, INSIG1, IPO5, IQGAP2, IRAG1, IRF1, IRF2BP2, IRF6, IRS2, IRX4, ISCU, ISG20, ITGA1, ITGA6, ITGA8, ITGB1, ITGB6, ITGB8, ITM2C, ITPA, ITPR1, ITPR2, ITPRID1, ITPRID2, IVD, IVNS1ABP, JAG1, JAG2, JAM3, JDP2, JMJD1C, JMY, JTB, JUN, JUNB, JUND, JUP, KANK1, KCNH1, KDM3A, KDM5B, KDM6B, KHDRBS3, KIAA1217, KIDINS220, KIF13A, KIRREL1, KIT, KITLG, KLF13, KLF4, KLF5, KLF7, KLF9, KLHDC10, KLHL13, KLHL21, KLHL22, KLHL24, KLHL29, KMT2E, KMT5A, KNG1, KPNA1, KRAS, KRT14, KRT15, KRT17, KRT18, KRT23, KRT5, KRT7, KRTCAP2, KTN1, LAD1, LAGE3, LALBA, LAMA1, LAMA4, LAMA5, LAMB1, LAMB3, LAMC1, LAMC2, LAMTOR1, LAMTOR2, LAMTOR4, LAMTOR5, LAPTM4B, LASP1, LAYN, LBH, LBP, LCN2, LCP1, LDHA, LDHB, LDLR, LDLRAD4, LEFTY1, LEO1, LGALS3, LGALS7, LGALSL, LGMN, LGR4, LHFPL6, LIFR, LIMA1, LIPA, LMAN1, LMAN2, LMNA, LMO1, LMO4, LMO7, LMOD1, LNX1, LPAR1, LPAR6, LPCAT3, LPGAT1, LPIN2, LPL, LRATD1, LRBA, LRCH1, LRIG3, LRP10, LRP6, LRRC8C, LRRC8D, LRRFIP1, LSM1, LSM7, LSR, LTBP1, LTBP2, LTBP4, LUC7L3, LUZP1, LY6E, LYN, LYPD3, LYSMD2, MACC1, MACF1, MACROH2A1, MAD2L2, MAFB, MAFF, MAGED2, MAGI1, MAGI2, MAGI3, MAL2, MALT1, MAML2, MAN1A2, MAN1C1, MAN2A1, MAN2B1, MAP1B, MAP2K2, MAP4, MAP4K3, MAP4K4, MAP7D1, MAPK13, MAPKAPK2, MAPKAPK3, MAPRE1, MARCKSL1, MAT2A, MATN2, MBD3, MCF2L, MCM8, MDH2, MDK, MDM2, ME1, MEA1, MED13L, MED29, MEF2A, MERTK, MESD, MET, MEX3C, MFAP3L, MFGE8, MGAT2, MGAT4B, MGLL, MGP, MGST1, MGST2, MGST3, MIA, MIA2, MICALL1, MICOS10, MICOS13, MID2, MIDEAS, MIEN1, MINDY1, MINDY2, MKKS, MLF2, MLLT3, MLLT6, MLPH, MLXIP, MME, MMP15, MMP2, MMP3, MNS1, MORC4, MORF4L1, MPDZ, MPP7, MPPED2, MPRIP, MPST, MPV17L2, MPZL1, MPZL2, MRPL14, MRPL15, MRPL16, MRPL17, MRPL20, MRPL21, MRPL23, MRPL24, MRPL27, MRPL32, MRPL34, MRPL52, MRPL54, MRPL55, MRPL57, MRPS12, MRPS14, MRPS15, MRPS16, MRPS18A, MRPS18B, MRPS21, MRPS23, MRPS24, MRPS25, MRPS28, MRPS33, MRPS34, MRPS35, MRPS5, MRPS7, MRPS9, MSLN, MSMO1, MSN, MSRB2, MSRB3, MSX2, MT-CO1, MT-ND5, MT-ND6, MT1M, MT2A, MTCL1, MTFR1L, MTFR2, MTHFD1L, MTHFD2, MTMR10, MTSS1, MTUS1, MUC15, MUSTN1, MVB12A, MVB12B, MVP, MXD4, MYB, MYBBP1A, MYC, MYCBP, MYCBP2, MYH11, MYL12A, MYL12B, MYL6, MYL9, MYLK, MYO10, MYO1B, MYO5C, N4BP1, NAB1, NABP1, NABP2, NAMPT, NANS, NAP1L1, NASP, NAT9, NAV2, NAXD, NCEH1, NCOA1, NCOA7, NDFIP2, NDRG1, NDRG2, NDUFA12, NDUFA13, NDUFA3, NDUFA6, NDUFA7, NDUFA9, NDUFAB1, NDUFB7, NDUFC2, NDUFS2, NDUFS3, NDUFS8, NDUFV2, NDUFV3, NECAP2, NECTIN1, NECTIN2, NEDD4, NEDD4L, NEDD8, NEDD9, NENF, NET1, NEXMIF, NEXN, NF1, NFAT5, NFE2L1, NFE2L2, NFIB, NFKB1, NFKBIA, NFS1, NGEF, NGRN, NHSL1, NIBAN1, NID1, NINJ1, NIPA2, NIPSNAP2, NIPSNAP3B, NIT1, NME2, NNAT, NOCT, NOP16, NOTCH2, NPAS2, NPC2, NR2F6, NR4A1, NR4A2, NRBP1, NRG1, NRIP1, NRP1, NT5DC2, NT5E, NTAN1, NTM, NTN1, NTPCR, NTRK3, NUCLEOLIN, NUDT14, NUDT2, NUDT4, NUMA1, OAT, OCLN, OGFRL1, OGT, OLA1, OLAH, OLFML2A, OPTN, OSBPL6, OSBPL9, OSMR, OSTC, OTOS, OXA1L, OXCT1, P2RX4, P3H4, P4HA2, PA2G4, PABPN1, PAFAH1B1, PAICS, PAK1, PAK4, PALM2AKAP2, PALS1, PAM, PAM16, PANK2, PAPSS1, PAQR5, PAQR6, PARD3B, PARD6B, PARD6G, PARK7, PARP14, PARVA, PATZ1, PAWR, PBX2, PBX3, PBXIP1, PCCB, PCDHGC3, PCK2, PCNA, PCP4, PDAP1, PDE4B, PDE7A, PDGFA, PDGFC, PDHA1, PDHB, PDIA3, PDK4, PDLIM3, PDLIM4, PDLIM5, PDLIM7, PDPN, PDZD8, PDZK1IP1, PDZRN3, PELO, PERP, PEX11A, PFDN2, PFDN5, PFKP, PGAP2, PGF, PGLS, PGPEP1, PGR, PGRMC2, PHB1, PHF3, PHLDA1, PHLDA3, PI4K2B, PICALM, PIGK, PIGT, PIGX, PIK3C2A, PIK3CA, PIK3R1, PJA2, PKP4, PLA2G12A, PLAAT3, PLAGL1, PLAT, PLAU, PLCB4, PLCE1, PLCL2, PLD3, PLEC, PLEK2, PLEKHA4, PLEKHB1, PLEKHH2, PLEKHH3, PLEKHJ1, PLET1, PLG, PLIN2, PLK2, PLK3, PLOD1, PLPP1, PLPP3, PLS3, PLSCR1, PLTP, PLXDC2, PMAIP1, PMEPA1, PMM2, PMP22, PMPCB, PMVK, PNISR, PNRC1, PODXL, POF1B, POFUT2, POGLUT1, POGLUT3, POLDIP3, POLR1F, POLR1G, POLR2C, POLR2E, POLR2G, POLR2J, POLR2K, PON2, POP5, POR, PPARD, PPDPF, PPFIA1, PPFIBP1, PPIB, PPIC, PPIF, PPIL1, PPL, PPM1G, PPM1L, PPP1CA, PPP1CB, PPP1R12A, PPP1R14A, PPP1R14B, PPP1R15A, PPP1R1B, PPP2R2D, PPP3CA, PRAG1, PRDX1, PRDX2, PRDX3, PRDX4, PRDX6, PRELID1, PRELP, PREX2, PRICKLE1, PRICKLE2, PRKAB1, PRKAR2B, PRKCA, PRKCI, PRKCSH, PRLR, PRNP, PROM1, PRP4K, PRPSAP1, PRR27, PRR7, PRSS22, PRSS23, PRXL2B, PSAP, PSD3, PSMA2, PSMA4, PSMA5, PSMA6, PSMA7, PSMB10, PSMB3, PSMB5, PSMB9, PSMC1, PSMC5, PSMD4, PSMD8, PSME1, PSME2, PSME4, PSMG4, PTBP1, PTEN, PTGDS, PTGES, PTMS, PTN, PTP4A1, PTPA, PTPN1, PTPN2, PTPRE, PTPRK, PTPRU, PTPRZ1, PTS, PUM1, PVR, PWWP3B, PXDC1, PXN, PYCR2, QSOX1, R3HDM1, RAB11A, RAB17, RAB21, RAB25, RAB2A, RAB32, RAB3D, RAB6A, RAB7B, RAB8B, RABAC1, RABEP1, RABGEF1, RAC1, RAD18, RAD50, RAD54B, RALGDS, RANBP1, RAP1B, RAP2C, RARRES1, RASA1, RASAL2, RASEF, RASGRP3, RASL10A, RASL11A, RASSF4, RASSF6, RASSF8, RB1, RB1CC1, RBBP8, RBM26, RBP1, RBP7, RBPMS, RBX1, RCAN1, RCBTB2, RCN1, RDH10, RDH11, REEP5, RELL1, RELN, REM2, RER1, REV3L, REXO5, RFLNB, RGL3, RGS2, RHOBTB3, RHOC, RHOJ, RHOQ, RIN2, RIOK3, RIPK4, RNASET2, RND1, RND3, RNF10, RNF144B, RNF19A, RNF19B, RNF5, RNF7, RNPEP, ROBO2, ROCK2, ROGDI, RPL12, RPL13A, RPL18, RPL22L1, RPL27, RPL27A, RPL29, RPL31, RPL41, RPL7, RPN1, RPN2, RPP21, RPRM, RPS19BP1, RPS27L, RRAGA, RRAS, RSPH9, RSPO3, RSRC2, RSRP1, RTN1, RTN4, RTRAF, RUNX1, RYBP, S100A10, S100A11, S100A6, S100B, SACK1H, SAE1, SAMD4A, SASH1, SBSN, SCAP, SCAPER, SCARA3, SCARB1, SCARB2, SCD5, SCG5, SCNN1A, SCPEP1, SDC1, SDC2, SDC3, SDF2, SDF4, SDHAF1, SDHB, SDHD, SEC61B, SEC63, SECISBP2L, SELENOF, SELENOP, SELENOS, SEMA3C, SEMA5A, SEMA6D, SENP6, SERF2, SERINC2, SERINC5, SERPINB5, SERPINB9, SERPINE1, SERPINH1, SERTAD1, SERTAD2, SERTAD4, SESN2, SESTD1, SF3B5, SFR1, SFRP1, SFT2D2, SFXN3, SGCG, SGK1, SH2D4A, SH3D19, SH3GLB1, SH3GLB2, SHISA8, SHROOM3, SIAH2, SIDT1, SIGMAR1, SIK1, SINHCAF, SIRT5, SKAP2, SKIC8, SKIL, SKP1, SLC12A2, SLC16A1, SLC1A5, SLC20A1, SLC25A25, SLC25A39, SLC2A1, SLC30A4, SLC35A1, SLC35E4, SLC39A14, SLC39A6, SLC3A2, SLC41A1, SLC44A1, SLC44A4, SLC4A4, SLC50A1, SLC5A8, SLC66A2, SLC6A14, SLC6A6, SLC6A8, SLC7A11, SLC7A2, SLC7A5, SLCO3A1, SLIT3, SLMAP, SMAD7, SMAGP, SMARCA1, SMARCA2, SMARCA4, SMARCA5, SMARCD2, SMG6, SMIM14, SMIM22, SMIM26, SMIM3, SMIM31, SMIM8, SMS, SMTN, SND1, SNF8, SNORC, SNRNP70, SNRPD3, SNX18, SNX2, SNX24, SOBP, SOCS1, SOCS5, SOD2, SON, SORBS1, SOS2, SOWAHC, SOX10, SOX15, SOX9, SP3, SPAG9, SPARC, SPATS2L, SPCS1, SPCS2, SPCS3, SPDEF, SPECC1, SPEF2, SPG7, SPHK1, SPIN1, SPINT1, SPINT2, SPRED1, SPRY1, SPRYD7, SPTBN2, SPTBN4, SPTSSB, SPTY2D1, SQLE, SQSTM1, SRA1, SRC, SREBF1, SREBF2, SRP14, SRPRA, SRSF1, SRSF3, SRSF9, SS18L2, SSBP3, SSBP4, SSPN, SSR2, SSR3, SSR4, SSU72, ST13, ST14, ST3GAL1, ST3GAL4, ST6GAL1, ST6GALNAC2, STAG1, STAG2, STAP2, STARD10, STARD3, STAT3, STC1, STC2, STEAP4, STIM1, STIP1, STK39, STK40, STOML2, STON2, STRBP, STRN3, STUB1, STX16, SUCLG1, SUCO, SUGT1, SULF1, SULF2, SUMO1, SUPT4H1, SUSD6, SVIL, SVIP, SWI5, SYF2, SYNCRIP, SYS1, SYTL2, TAB2, TACC1, TACSTD2, TAF10, TAF3, TAF7, TAFA5, TAGLN, TAGLN2, TALDO1, TANC1, TANK, TAOK1, TAOK3, TAPBP, TARDBP, TARS1, TAX1BP1, TBCA, TBX3, TCEA3, TCEAL9, TCF7L2, TEAD2, TECPR1, TECR, TENM2, TENT4A, TES, TET2, TF, TFAM, TFAP2B, TFAP2C, TFRC, TGFB1, TGFB2, TGFB3, TGFBR3, TGIF1, TGM2, TGOLN2, THBS1, THOP1, THRB, THRSP, TIAM1, TIFA, TIMM10B, TIMM13, TIMM17A, TIMM23, TIMM8B, TIMP1, TIMP2, TIMP3, TINAGL1, TIPARP, TJP1, TJP2, TKT, TLCD4, TLE2, TLE3, TLE4, TLL1, TLN1, TLN2, TM4SF1, TM9SF2, TM9SF3, TMBIM1, TMBIM4, TMCC3, TMED1, TMED10, TMED3, TMED4, TMED5, TMED9, TMEM14A, TMEM150C, TMEM160, TMEM176A, TMEM179B, TMEM200A, TMEM200C, TMEM205, TMEM208, TMEM216, TMEM38B, TMEM42, TMEM47, TMEM50A, TMEM51, TMEM54, TMEM59, TMEM63A, TMEM63B, TMEM87A, TMEM98, TMOD3, TMPRSS2, TMPRSS4, TMSB10, TMSB4X, TNFRSF11A, TNFRSF12A, TNFRSF19, TNFRSF1A, TNFRSF21, TNFSF10, TNIK, TNS1, TNS3, TOB1, TOB2, TOMM20, TOMM7, TOP1, TOR1AIP1, TOR1AIP2, TP53BP2, TP53I3, TP63, TPD52, TPD52L1, TPH1, TPM1, TPM2, TPPP3, TPT1, TRA2A, TRABD, TRAF4, TRAK2, TRAPPC6A, TRIB1, TRIB3, TRIL, TRIM29, TRIM35, TRIO, TRIP12, TRMT112, TRMT6, TRPM3, TRPS1, TSC22D1, TSC22D2, TSEN34, TSG101, TSHZ2, TSLIG1, TSPAN1, TSPAN12, TSPAN13, TSPAN2, TSPAN7, TSPO, TSPYL1, TST, TTC28, TTC3, TTC7A, TTC9, TUBA1A, TUBA4A, TUBB, TUBB2A, TUBB6, TUSC3, TUT4, TWF1, TXN, TXNDC15, TXNIP, TXNRD1, U2AF1, UAP1, UBASH3B, UBC, UBE2H, UBE2K, UBE2L3, UBE2Q2, UBL5, UBL7, UBN2, UBR5, UCP2, UFC1, UFM1, UGDH, UGGT1, UGT1A1, UHRF2, ULK1, UNC119B, UNC5B, UPF3B, UPK1B, UQCC3, UQCR10, UQCR11, UQCRC1, UQCRC2, UQCRFS1, UQCRH, USP16, USP38, USP54, UXS1, VAPB, VCAN, VCL, VDAC1, VDR, VEGFA, VGLL4, VILL, VIM, VMP1, VPS13C, VPS28, VPS37B, VPS4B, VRK3, VTCN1, VWA1, WASF2, WASHC4, WDFY2, WDR1, WDR18, WDR43, WDR83OS, WEE1, WFDC2, WIPF1, WNK4, WNT4, WNT5B, WSB1, WWP1, WWTR1, XBP1, XDH, XPC, YBX3, YES1, YIPF1, YPEL3, YTHDC1, YWHAE, YWHAG, ZBED3, ZBTB20, ZBTB21, ZBTB43, ZC3H12A, ZDHHC18, ZFAND2A, ZFAND5, ZFP36, ZFP36L1, ZFP36L2, ZFP91, ZFR, ZKSCAN1, ZNF292, ZPR1, ZYX

Column: 41467_2022_35043_MOESM8_ESM.xlsx-SD_Control_cluster3-gene
Caption: cell expressing G2/M cell cycle phase markers (G2/Mhigh) or progenitor-like cells expressing alveolar markers (Elf**5**)  Supplementary Dataset 5
Genes (1106): ABHD17B, ACAA2, ACACB, ACADL, ACER3, ACIN1, ACLY, ACSL1, ACSL3, ACSM3, ACTA2, ACTB, ACTG2, ACTN1, ACTR2, ACVR1, ADAMTS1, ADAMTS9, ADGRA3, ADGRG1, ADGRL2, ADSS2, AEBP1, AFAP1, AFDN, AFF4, AGFG1, AGPAT4, AGT, AHDC1, AKAP13, AKR1B1, ALDH2, ALDOC, ALKBH5, ALPL, AMD1, AMPD3, ANAPC11, ANKIB1, ANKRD11, ANKRD13C, ANKRD17, ANO1, ANTXR1, ANXA1, ANXA11, ANXA2, ANXA8, APC, APLP2, APOE, APP, APPL2, AQP1, AQP5, AREG, ARF3, ARG2, ARHGAP21, ARHGAP35, ARHGEF6, ARID1A, ARID1B, ARID5A, ARIH1, ARL13B, ARL4A, ARL6IP5, ARPC1A, ARPC1B, ARRDC4, ASAP1, ASH1L, ASPH, ATF3, ATP11A, ATP1A2, ATP1B3, ATP2A2, ATP2B4, ATP5F1E, ATP5ME, ATP6V1B1, ATRN, ATXN1, AXL, AZIN1, B3GNT2, BACE2, BAG3, BAMBI, BAZ1A, BAZ1B, BAZ2B, BBX, BCAM, BCHE, BCL2L11, BCO2, BEX3, BGN, BHLHE40, BIRC2, BIRC3, BIRC6, BLOC1S6, BMPR2, BOD1L1, BOK, BRD1, BRMS1, BSG, BTG2, BTN1A1, BZW2, C1R, C4B, CABCOCO1, CACNA2D1, CACYBP, CALD1, CALM2, CALML3, CALU, CAMK2G, CAMK2N1, CAMK4, CAMSAP1, CAMSAP2, CAPG, CAPZB, CASP8AP2, CAV1, CAVIN1, CAVIN3, CCDC107, CCDC50, CCDC88A, CCDC88C, CCN1, CCN2, CCNG1, CD14, CD164, CD200, CD24, CD320, CD44, CD47, CD48, CD59, CD63, CD81, CD82, CDC42EP3, CDCP1, CDH13, CDK12, CDK17, CDKN1B, CDO1, CEACAM1, CEBPB, CEMIP2, CENPL, CEP164, CEP85L, CFL1, CGGBP1, CGNL1, CHD3, CHD4, CHD6, CHD9, CHI3L1, CHIC2, CHL1, CHST1, CIRBP, CITED1, CKB, CLCA1, CLDN3, CLDN4, CLDN7, CLIC1, CLINT1, CLTA, CMBL, CMIP, CMPK1, CNN1, CNN3, CNP, COBL, COL12A1, COL14A1, COL16A1, COL17A1, COL18A1, COL2A1, COL4A1, COL4A2, COL4A5, COL5A2, COL7A1, COL9A2, COMT, COPB1, COPS9, COTL1, COX17, COX5A, COX8A, COXFA4, CP, CPNE8, CRB3, CREB5, CREM, CRIM1, CRISPLD2, CSAD, CSN1S1, CSN3, CSNK1A1, CSRP1, CST3, CST6, CSTB, CTBP2, CTIF, CTNNAL1, CTSB, CTSC, CTSE, CTSH, CTSL, CTTNBP2NL, CXADR, CXCL1, CXCL12, CXCL14, CXCL16, CXCL2, CXXC5, CYB5R3, CYP24A1, CYP51A1, DAB2, DAB2IP, DACH1, DAG1, DAPK1, DBI, DCLK1, DDIT3, DDIT4, DDT, DDX3X, DECR1, DGKA, DGKI, DIP2C, DKK3, DLK2, DLL1, DMD, DNAJA1, DNAJB1, DNAJC10, DNAJC21, DNAJC3, DNM1L, DNMBP, DOCK1, DOCK8, DPEP1, DPYD, DPYSL3, DSC3, DSP, DST, DSTN, DUSP1, DUSP16, DUSP6, DUSP7, DYNLL1, DYNLRB2, ECE1, ECHDC1, ECI1, EDRF1, EEF1A1, EEF1D, EEF2, EGR1, EGR2, EHBP1, EHD4, EHF, EID1, EIF2S3, EIF3H, EIF4E3, EIF4G3, ELF3, ELF5, EML4, EMP1, ENC1, ENG, ENPP3, EPAS1, EPB41L2, EPCAM, EPHA2, EPS15, EPS8L2, EPSTI1, ERF, ERRFI1, ETNK1, ETS2, ETV4, ETV5, EVA1C, EXT1, FABP5, FADS1, FAM177A1, FAM20C, FASN, FAT1, FAU, FBLIM1, FBLN2, FBXL22, FBXO11, FBXO32, FDPS, FERMT1, FERMT2, FGF1, FGFR1, FGFR2, FGFRL1, FHDC1, FHOD3, FKBP4, FKBP9, FLNA, FLT1, FMOD, FOS, FOSB, FOXO1, FOXP1, FRK, FRMD6, FRMD8, FRYL, FST, FSTL1, FTH1, FURIN, FXYD3, G0S2, GABARAP, GABARAPL1, GABARAPL2, GABBR1, GADD45A, GADD45B, GADD45G, GALNT18, GALNT3, GALNT7, GAS1, GAS6, GATA3, GDA, GDF15, GEM, GFRA3, GGCT, GJA1, GJB2, GK, GLG1, GLS, GLUL, GNA13, GNE, GNG10, GNG13, GOLIM4, GOLM2, GOT2, GP2, GPC4, GPM6B, GPSM3, GPX1, GPX3, GRPEL2, GSN, GSS, GSTA4, GSTP1, GTF2F2, GTF2I, GTF3C1, H3-3A, H3-3B, HAS2, HBEGF, HDAC2, HDGFL3, HERC2, HERPUD1, HEXIM1, HIBADH, HIF1A, HK2, HMGCS1, HMGN2, HMOX1, HNRNPA1, HNRNPA2B1, HNRNPD, HNRNPH1, HNRNPR, HOMER1, HOOK1, HOPX, HS6ST1, HSD11B1, HSDL2, HSP90AA1, HSPA14, HSPA1B, HSPA2, HSPA4L, HSPB1, HSPB8, HSPH1, HTRA1, HUWE1, ICAM1, ID2, ID3, ID4, IDH1, IDI1, IER5, IFI27, IFITM1, IFNGR1, IFRD1, IGBP1, IGF2R, IGFBP2, IGFBP7, IL17B, IL18, IL4R, IL6R, IMPDH2, ING2, IQGAP1, IRAG1, IRF1, IRF6, IRS2, IRX4, ISYNA1, ITGA1, ITGA3, ITGA6, ITGB1, ITGB6, ITM2B, ITM2C, ITPKC, ITPR1, ITPR2, ITPRID1, JAG1, JAG2, JAM3, JMJD1C, JMY, JUN, JUNB, KANK1, KCNH1, KDM5B, KDM6B, KIF13A, KIF5B, KIRREL1, KIT, KITLG, KLF10, KLF4, KLF5, KLF6, KLHL21, KLHL29, KMT2A, KMT2E, KRAS, KRT14, KRT15, KRT17, KRT18, KRT5, KRT7, KRT8, KTN1, LALBA, LAMA1, LAMA5, LAMB1, LAMB3, LAMC1, LAMC2, LBP, LCN2, LDLR, LEFTY1, LGALS3, LGALS7, LGALS9, LHFPL6, LIF, LIFR, LIMA1, LIPA, LMNA, LMO1, LMO7, LMOD1, LONRF1, LPAR1, LPAR6, LPIN2, LPP, LRP1, LRRC8C, LRRC8D, LRRFIP1, LTBP3, LTBP4, LTBR, LUC7L2, LUZP1, LY6E, LYN, MAFB, MAGI1, MAGI2, MAN1A1, MAN2A1, MANF, MAP1B, MAP1LC3A, MAP1LC3B, MAP3K20, MAP3K8, MAPK14, MAPK3, MAPKAPK2, MAPKAPK3, MARCKS, MAT2A, MATN2, MBNL2, MBP, MCEE, MDFIC, MDK, MDM2, ME1, MET, METTL9, MFGE8, MGLL, MGP, MGST1, MIDEAS, MME, MMP2, MPDZ, MSL1, MSN, MSRB3, MT-ATP6, MT-CO2, MT-CYB, MT-ND1, MT-ND2, MT-ND3, MT-ND4, MT-ND4L, MT-ND5, MT1M, MT2A, MTCL1, MTFR2, MTMR10, MTSS1, MUC15, MUSTN1, MYB, MYCBP2, MYD88, MYH11, MYL6, MYL9, MYLK, MYO6, MYOF, N4BP1, NACA, NAMPT, NASP, NAV2, NBL1, NCOA1, NCOR2, NDFIP1, NDFIP2, NDRG1, NDRG2, NDUFA11, NECTIN1, NEDD4, NEDD9, NEXN, NF1, NFAT5, NFE2L2, NFIA, NFIB, NFIL3, NFYB, NIBAN1, NID1, NIPA2, NME3, NNAT, NOP53, NPC2, NPDC1, NPM1, NPTN, NR4A1, NR4A2, NRARP, NRDC, NRG1, NRP1, NRTN, NT5E, NTN1, NTRK3, NUCB2, NUDT4, NXF1, OASL, OAZ1, OCLN, ODC1, OGFRL1, OLAH, OSMR, OVOL1, P4HA1, P4HB, PAK6, PALM2AKAP2, PALS1, PAM, PAQR6, PARD3, PARD6B, PARD6G, PAWR, PBX3, PBXIP1, PCDHGC3, PCF11, PCLO, PCM1, PCNA, PCP4, PDCD4, PDE4B, PDGFA, PDIA6, PDK4, PDLIM3, PDLIM4, PDLIM7, PDPN, PDZK1IP1, PDZRN3, PEBP1, PEG3, PELI1, PERP, PFKP, PFN1, PGAM1, PGF, PHB1, PHF23, PHIP, PHLDA3, PHYHD1, PIK3CA, PKD2, PKIB, PKP1, PLAAT3, PLAC8, PLAT, PLAUR, PLCE1, PLEC, PLEK2, PLEKHA4, PLET1, PLIN2, PLK2, PLOD1, PLP2, PLPP2, PLPP3, PLS3, PLSCR1, PLXDC2, PMEPA1, PMP22, PODXL, POGLUT1, POGLUT3, PPFIBP1, PPIA, PPIC, PPIF, PPM1L, PPP1CB, PPP1R10, PPP1R12A, PPP1R14A, PPP2R2D, PPP2R3A, PRDX4, PREX2, PRKAR2B, PRLR, PRNP, PROS1, PRP4K, PRPF38B, PRR27, PRR7, PRSS23, PTGDS, PTGFRN, PTMS, PTN, PTPN1, PTPN12, PTPN13, PTPRD, PTPRG, PTPRZ1, PUM1, PURB, PVR, PXDC1, PYCARD, QSOX1, RAB10, RAB11FIP1, RAB20, RAB25, RAB7B, RABAC1, RACK1, RAD50, RAI14, RANBP2, RAP2C, RARRES1, RASGRP3, RASL11A, RASSF3, RASSF4, RB1, RB1CC1, RBBP6, RBFOX2, RBP1, RBP7, RBPMS, RCAN1, RCN2, RECQL, REEP3, REEP5, RELL1, RELN, RERE, REV3L, RFLNB, RGL3, RHOB, RHOQ, RHOV, RIN2, RIPK4, RND1, RNH1, ROBO2, ROCK1, RPH3AL, RPL10, RPL10A, RPL11, RPL12, RPL13, RPL14, RPL15, RPL17, RPL18, RPL18A, RPL19, RPL23, RPL23A, RPL24, RPL26, RPL28, RPL34, RPL35, RPL36, RPL36A, RPL36AL, RPL41, RPL5, RPL6, RPL7, RPL9, RPLP0, RPLP1, RPP21, RPS12, RPS15, RPS16, RPS18, RPS20, RPS21, RPS28, RPS29, RPS3, RPS3A, RPS4X, RPS5, RPS6KA1, RPS7, RPS8, RPSA, RRAS, RSBN1, RSF1, RSRC2, RTN4, RUNX1, RYBP, S100A10, S100A11, S100A6, SAMD4A, SAR1B, SAT1, SCARA3, SCARB1, SCD5, SCG5, SCNN1B, SCNN1G, SCP2, SDC1, SDC2, SDC4, SEC11C, SEMA3C, SEMA5A, SEMA6D, SERPINB9, SERPINE1, SERPING1, SERPINH1, SESN2, SESN3, SESTD1, SETD2, SETD5, SFN, SFR1, SFRP1, SGCG, SGK1, SH3GLB1, SHROOM3, SIK1, SKI, SKP1, SLC20A1, SLC25A4, SLC2A1, SLC30A4, SLC38A2, SLC39A10, SLC3A2, SLC41A1, SLC66A2, SLC6A14, SLC7A11, SLC7A5, SLIT3, SMAD7, SMAGP, SMAP1, SMARCA1, SMARCA2, SMARCA4, SMARCE1, SMCHD1, SMIM22, SMIM3, SMS, SMTN, SNORC, SNRNP70, SOBP, SOCS3, SOCS5, SOD2, SORBS1, SPARC, SPATS2L, SPECC1, SPEN, SPHK1, SPRED1, SPRY1, SPTAN1, SRC, SRF, SRSF11, SRSF3, SS18, SSR4, ST14, ST3GAL4, STEAP4, STIM1, STMN1, STOM, STRN3, SUSD6, SUZ12, SVIL, SYNM, TACC1, TACC2, TAGLN, TAGLN2, TALDO1, TAS1R2, TAX1BP3, TBC1D9, TBX3, TC2N, TCEAL9, TEAD1, TENM2, TES, TF, TFAP2B, TFAP2C, TGFB1I1, TGFB2, TGFB3, TGFBR3, TGIF1, TGM2, THBS1, THRSP, THSD7A, TIAM1, TIMP1, TIMP2, TINAGL1, TIPARP, TLN1, TM4SF1, TMCC3, TMED9, TMEM123, TMEM147, TMEM150C, TMEM200C, TMEM254, TMPRSS2, TMPRSS4, TMSB10, TMSB4X, TNFRSF12A, TNFRSF1A, TNRC18, TNRC6A, TNS3, TOB1, TOPORS, TP63, TPBG, TPM1, TPM2, TPT1, TRA2A, TRA2B, TRAK1, TRIB1, TRIL, TRIOBP, TRIP12, TRPC3, TRPM3, TSC22D1, TSHZ2, TSPAN2, TSPAN3, TSPAN7, TTC28, TTC3, TUBA1A, TUBB2A, TWF1, TWSG1, TXN, TXNIP, UBA52, UBC, UBE2S, UBR5, UGDH, UGT1A1, UPF2, UPK1B, URI1, USP34, USP47, USP54, USP9X, UTRN, VASP, VAV3, VCAN, VCL, VDAC1, VDAC3, VEGFA, VEZF1, VIM, VMP1, VPS13C, VTCN1, WASHC3, WFDC2, WIPF1, WLS, WNK1, WNT11, WNT4, WSB1, XDH, YAF2, YTHDC1, ZBTB20, ZBTB38, ZC3H11A, ZC3H12A, ZFAND5, ZFP36, ZFP36L1, ZFP36L2, ZFP91, ZNF292
